Gene lists read by software from the paper's tables and supplementary files (Rummagene). Names were converted to human gene symbols, whatever the organism studied; row order is not kept.

Genes (162): CCL3, IL6, IRF2BP2, PHLDA1, PPP1R15B, RNASE3, PGLYRP1, DUSP5, CCL3L1, APOA2, KCNE3, PTX3, PFKFB3, BCL3, SDE2, CAMP, RGS1, SOWAHD, NFIL3, PDK4, CEBPA, AIF1, CXCL3, DNAJB9, HHEX, BTBD19, BTG2, PHF23, PSRC1, TP53INP2, FRAT1, ZNF281, COXFA4L3, RNASE2, DDX21, ZNF394, FRAT2, HBEGF, JUND, THBS1, CALHM2, KLF10, CD69, NINJ1, GIMAP8, MAFB, SOD2, TAP1, MMP8, TAMALIN, PNRC1, CTSG, NR4A2, RIPK2, OSM, CCL4, EREG, ITPRIP, IL1A, CTLA4, SAT1, GABARAPL1, NFKBIZ, U2AF1, C1orf74, YRDC, ETS2, CCL20, FAM43A, CXCL2, LCN2, IRGQ, BPI, NUDT16, OLFM4, NR4A1, BHLHE40, SPP1, FCAR, BORCS6, RNF19B, GZF1, GIMAP7, PLIN2, IER5L, DUSP2, TRIB1, NFKBIE, ARL4C, MAFF, NFKBID, TENT5C, TNFAIP3, LTF, PIGA, NR1D1, CSRNP1, TCN1, MPO, TIPARP, CXCL8, FADD, CCL3L3, IRF1, ZFP36, CDKN1A, RASGEF1B, CEACAM8, PPP1R15A, PTGS2, CRP, BCL2A1, EGR3, IL1B, TOR4A, CEACAM6, PPIF, PER1, SLC2A3, SELENOK, CD83, CD24, ZBTB21, CCL4L1, AHR, SGK1, DUSP1, S100A8, PIM3, SBDS, TIPE2, NAP1L5, ARL5B, SERPINE1, DNAJB1, GPR183, SOCS3, EAF1, PLK3, G0S2, HBA1, CISH, MTFP1, HSPA6, PLEK, EGR2, CXCR4, MARCKS, TLR10, JMJD6, ICAM1, KLF6, SERPINB2, DEFA3, NLRP3, PLAUR, CEBPE, NFKBIA, CD180, YPEL5, CCL4L2, ZC3H12A
Column: Table_2.xlsx-Sheet1-Symbol
Caption: package limma to identify 165 DE-mRNAs between nine preoperative and ten postoperative samples ( **Supplementary Table 2**)  165 DE-mRNAs between obese patients before and after LSG treatment  Click here for additional data file

Genes (16): YRDC, EGR3, NFKBIA, CCL4L1, ZFP36, AHR, IRF1, CCL20, NLRP3, TENT5C, SAT1, ITPRIP, CXCL3, IL1B, NFKBIZ, EAF1
Column: Table_4.xlsx-Sheet1-overlapped_genes
Caption: yielded eighteen common genes from the hub genes and DE-mRNAs ( Figure 3A ; **Supplementary Table 4**)  Eighteen common genes obtained by overlapping hub genes and DE-mRNAs  Click here for additional data file

Paper: PMC10043499
